Paper: PMC4071221
Gene lists read by software from the paper's tables and supplementary files (Rummagene). Names were converted to human gene symbols, whatever the organism studied; row order is not kept.

Column: v1.xml-Table_2-Gene
Genes (7): PDGFRA RET EGFR ERBB2 BRAF KIT KDR
